Paper: PMC4976218
Gene lists read by software from the paper's tables and supplementary files (Rummagene). Names were converted to human gene symbols, whatever the organism studied; row order is not kept.

Column: ncomms12237-s2.xlsx-Sheet1-Unnamed_1
Caption: Supplementary Data 1Gene expression dataset
Genes (145): WIPI1 BCKDHA EBNA1BP2 PLAUR CCN2 INF2 HLA-E RNASE4 PALM CLDN11 LYAR HSP90AA1 PTGS1 URB2 MTERF3 KPNA3 HLA-G SLC5A6 INTS13 NOXA1 TNFRSF14 KLF9 MAD2L1 MND1 CCDC92 KRT7 SERPINB2 ISG20 SMOX SERPINE1 BNIP3 IER5L BHLHE40 RGCC ZNF362 GFOD1 IL11 COL1A2 PODXL RABEPK THAP12 NPM3 PSG4 NDRG1 H2AJ KDM3A DDIAS RABAC1 PRRX2 NIFK OSBPL8 HLA-F HBP1 PRDX5 RRP15 ANG HFE RTN2 CDKN1C RRAS WFDC3 SERPINE2 OCEL1 PDE7B GREM1 SLC2A3 CCDC86 BCCIP POLR3G FASTKD3 FABP5 SREBF1 MUC1 STXBP2 EEF1E1 CLIC3 SLC6A9 ODC1 ULK1 CTSF MMP3 NAP1L1 CTSC KLHDC9 ALDOC OPLAH CYP1B1 VGLL4 TOM1 ECHDC2 ICA1 UBP1 EHBP1L1 PAK1IP1 ABTB1 SCNN1A FBXO32 CHORDC1 ALDH1B1 P4HTM HSPH1 DHRS3 CFB ZNF653 YPEL3 CIRBP PDSS1 FHL1 TSPAN31 COLEC12 NOC3L LRRC20 IDI1 KLHL24 CEMIP DDIT4 SEMA3B DNAJC4 LDLR MAP1LC3A PTGS2 AXIN2 WHR1 CTSK HSPA8 CCN1 CXCL8 HMGCS1 HLA-A HLA-B TMEM79 GCHFR SPAG4 NME1 MSRB2 ANGPTL4 HLA-C ACAT2 MAP6D1 ALDH3B1 THBS1 SORBS2 INSIG1 CNFN GDF15
